Paper: PMC8073355
Gene lists read by software from the paper's tables and supplementary files (Rummagene). Names were converted to human gene symbols, whatever the organism studied; row order is not kept.

Column: molecules-26-02380.nxml--Target
Caption: those results suggest that nanoparticle-based RNAi approaches are a promising avenue for cancer treatment. **Table 1**  Clinical trials with RNAi-based therapies (Available online: https://clinicaltrials.gov, accessed on 20 November 2020)KrasG12DEphA2PKN3RRM2MYCPLK1KRAS
Genes (5): KRAS, MYC, PKN3, PLK1, RRM2
